Paper: PMC7442652 (part 4 of 14)
Gene lists read by software from the paper's tables and supplementary files (Rummagene). Names were converted to human gene symbols, whatever the organism studied; row order is not kept.

Column: 41467_2020_17876_MOESM8_ESM.xlsx-Data_5-Unnamed_5
Caption: Supplementary Data 5
Genes (1540): SERPINB8, STIM1, ANO4, SCN1A, CETN3, FAM110B, ASTN2, C11orf65, EPB42, ZNF84, APC, B2M, TVP23B, HNF4G, TMEM38B, GALNT3, CNOT4, DENND2A, PTN, PPP2R5A, ZNF397, TTC19, CLCN3, PLEKHB1, RGCC, SMPD1, HPS3, KCTD3, KRCC1, SLC1A1, CCDC122, CDC42SE1, TANGO6, UBE2J1, CTTNBP2, SLC25A13, RAB31, USP40, CADM4, NT5C3A, PAPSS1, ETV1, RCBTB1, COMT, JAM2, TRAPPC8, METTL3, SUMF1, GNA12, ATXN10, TERF1, MTMR3, USP47, RASGEF1B, LIN52, DTX2, IPMK, ICE2, SCD5, ARHGEF40, LRP6, ECHDC2, TIMP4, TRAK1, TCF4, MSI2, WWP2, ZFAND6, APOD, AGAP1, SLC35F5, ATE1, SNX33, KIAA1328, MTX2, PXDN, CNKSR3, ZC3HAV1, SLF2, METAP1D, TBC1D5, SENP7, PDZD2, KCNJ16, CLDN10, CCDC91, SRP54, TNRC6C, GOLGA8A, ZNF708, CASD1, COL9A2, CAPN7, ENPP2, ZBTB44, MBP, KANK1, YIPF4, MTSS1, WDR59, SHISA4, B3GNT7, SYT17, ASIC4, EPB41L5, SETD5, DST, AFF1, DDX5, RB1, ENOSF1, EBF4, KIAA0319L, NOS1, SLC9B1, MALRD1, SPOCK3, MGARP, METTL25, DDX60L, IRF2, KLHL1, C2orf68, NEK7, SLC9A9, SHISA9, LYRM4, CBFB, EXOC4, NTM, LPP, LITAF, ANP32B, DPY19L4, AKAP7, CUL3, ZSWIM6, NUDT5, UBE3D, ME2, SREK1, GHR, LHFPL3, GOLGA6L4, BCL6, C3orf70, ZNF33A, SLC1A3, ZBTB20, USP3, ZNF75A, BLMH, SCRG1, ANKRD28, PRKCA, YAF2, LDLRAD4, SH3GLB1, MITF, VSTM2B, WAC, DPH6, SGCB, PGM1, RIN2, PTPRZ1, AGBL5, FOS, CNTRL, EXOC7, CCDC88C, RAF1, FARS2, PIK3CA, C2orf80, GRID1, CRADD, FBXL7, CD59, KCTD8, DHRS7B, CARS2, ITM2C, LRRC4C, BCHE, HMGXB4, CSNK1A1, FHIP1A, WWOX, LRRC7, TTLL9, DPF3, SHC3, TIPIN, CBLB, CSMD1, RAD51B, GCSH, SLC8A3, C3, NCKAP1, PWP1, DESI2, BTG3, CPB2, ZNF638, PNISR, CUX1, IFI16, VGLL4, AKAP19, FRYL, ARHGAP21, HEPN1, PMS1, LDLRAD3, HDAC4, GRIK4, CHRNA4, HPS4, GFRA1, LIMS1, SGCZ, COBL, MUTYH, TRIP12, ARID2, UBB, BCAS1, GRIK2, HIBADH, PKP4, CEP97, RAVER2, EMC10, CCSER2, EDNRB, HMBOX1, ACER3, MED13L, GNG7, HNRNPA3, PIGN, KDM1A, ARL4A, MPPED2, USP43, IQCK, PDLIM5, TNS2, MKLN1, TET1, AKAP12, PRKAA1, PRRX1, ERGIC1, OPCML, CADM2, TIMP2, STX8, METTL15, SUPT20H, PTGR3, CSPG4, NSUN6, CDC42BPA, PKNOX1, ADORA1, CTNND2, ADGRA3, FGF14, IRF2BP2, PARD3B, CNTNAP5, DTNA, RARRES2, DOCK1, ZNF326, WLS, DRC8, PMP2, CTSO, DLGAP4, RPS6KA2, CDK5RAP2, FADS2, TRIM2, ITGAV, ELOVL5, SUGCT, CARF, HTRA1, TF, POU3F3, PDE8B, PCTP, TRIO, C1orf21, PIP4K2A, ATF7IP, ZMIZ1, NTN1, SH3D19, RPL13, BACH1, MARCHF1, CEP170, PHLPP1, PTPRJ, ZNF714, PGAP1, HERC2, BRINP3, SOX2, CCDC93, SIK3, MON2, ITGB8, RAMP1, GALR1, DNAH11, RXRA, INTS12, FCHSD2, DLG1, BEST3, PSMA1, RHOJ, SUSD5, MAU2, LYPD1, ALDH1A3, PCMTD2, NHSL1, RAB10, PCDH7, SRA1, AGMO, NCAM2, FCHO2, N4BP2L2, COPA, NELL1, PCDH9, SMCHD1, DMXL2, EPN2, SHC2, HSPA1A, SOX8, TMEM115, BEND7, NAA35, COL16A1, PTPRG, PHF21B, EPC1, C1QL2, SFT2D1, KCNIP3, URM1, STT3B, CA10, HNRNPR, SLC10A7, NUP160, OLIG2, MKRN3, CREB5, SLC5A9, CXXC4, ELP3, GINS3, ILDR2, INF2, MATN2, TBL1XR1, PINLYP, ELMOD2, NEBL, TMEM263, FNDC3A, INTS8, PDE4B, HAP1, HNRNPA2B1, RNF13, AFAP1L2, APIP, COL5A3, COL4A3, EIF2S1, MAST2, SPG11, TMEM161B, AKT3, ZNF207, KAT6A, SCARB2, CFTR, ZEB2, SNRK, PMP22, LHFPL2, SLC1A2, SFRP4, ZNF83, SRGAP1, P2RX7, XRN1, CCDC88A, TMEM161A, ZNF100, ITGB1, SLC22A15, RPN2, ELP4, NAV1, TRIM9, CSMD2, URI1, KLHL7, ADARB2, SIPA1L3, GRAMD1B, SEMA6A, AKNA, DAZAP2, RHOBTB3, LAMA4, ERBB4, KHDRBS3, CTTNBP2NL, PRP4K, CD82, COG2, ZNF793, ADD3, DHRS7, MRPL42, CUEDC1, SMAD2, ATG10, DPY19L3, RUNX1T1, ELF2, ANKFN1, KCNIP1, TSHZ1, NOSTRIN, DENND5A, TRIB2, SMC5, SDCCAG8, CLIP2, MXI1, SGK1, MARCKSL1, SMAD3, RRN3, MDM4, MMP16, CC2D2A, FHIT, RBL2, TRA2A, ELF1, NINJ1, ITPR2, MED8, ENAH, CNTN1, COL27A1, ALDH7A1, NALF1, PRDX1, ZNF37A, DLC1, COL9A3, LPL, UBXN2A, ZDHHC21, MYO10, ZNF559-ZNF177, KCNJ10, CGGBP1, NT5C, MEIS2, TTC21B, CA1, TMEM59, ZEB1, CCNH, TMT1A, WDR11, SPDYE2, SGCE, ARHGAP1, NINL, MMD2, ZHX3, OSMR, ZNF471, MCM3AP, CBR1, STAT5B, CPSF6, PRELP, ZNF423, ZNF749, HLA-A, KLHL32, CDC14A, ATP6V0E1, ATP8B1, CRISPLD2, MPST, TJP1, SHISA6, INSR, HPD, FERMT1, CCDC50, PARP14, HSDL2, BRAF, NRCAM, EFS, C1QL1, HIBCH, NFIB, EGLN3, ZFP36L1, SH3PXD2B, HIP1, CALD1, REEP3, SFPQ, IMMP1L, PRKG2, FAM135A, CDH4, CSGALNACT1, STXBP6, CAPS2, ZCCHC14, TPD52, WSCD1, PALLD, ARHGEF26, CEP162, ORMDL1, NFIA, ANKRD44, HELZ, ANKRD10, PLLP, SEMA5A, NUP42, TNK2, GALNT2, TAOK3, KCNQ1, TFCP2, SPSB4, GRAMD1C, GSG1L, VTI1A, SMOX, DSEL, PZP, GAL3ST4, CABLES1, PRTFDC1, RBPJ, FARP2, KIF13A, AMZ1, HSD17B12, ACTG1, NAPEPLD, CLEC2D, NEU4, PSME4, FKBP5, FLT1, CLIC4, CDK13, PPP2R3A, DOCK5, TTC14, CHPT1, SLC35F1, PLPPR1, NTRK3, PELI1, ATRNL1, SLC8B1, TM2D1, PLXNB1, ABCD3, BBX, MBD5, CAPN2, TNR, BTRC, NAALADL2, PTTG1IP, ZNF280D, RHOC, MYO16, BTBD3, LUC7L3, GPCPD1, SIRT2, HYDIN, SMARCAD1, TMEM163, MAP4K5, COLGALT2, CHKA, SERINC5, DROSHA, TMX1, ATAD2B, CLDN1, PBRM1, SOX11, MARCHF10, LIMD1, AFG2A, OSBPL9, TRAF3IP2, PUM2, ZNF718, FAM120B, PTEN, TMEM132C, ARMC8, VWA8, UBE3C, SPSB1, RNF150, SNX22, ABHD2, CALCRL, GNG2, C10orf90, EVA1C, PPIB, YTHDF3, PARD3, PGGT1B, SERPINE2, ST8SIA1, GAL3ST1, FAM13C, BACH2, P4HA1, TIGD7, SEZ6L, ARHGEF10, SLC44A1, CACNG5, TSPAN18, ARNT2, KAZN, TMEM135, ACAP3, ARHGAP22, PNRC1, ADGRG1, GPR17, ALDH18A1, PPP1R12A, ALK, SCN3A, SRRM2, PRSS48, PGCKA1, ANGPT2, ZNF730, NAV2, SLC39A6, UGDH, FA2H, MYO15B, YY1AP1, DDAH1, C12orf76, DDAH2, DNER, TOX, ADAMTS6, ADAM12, CDH20, GSK3B, SLC22A3, TTC6, SUCO, NCKAP5, KMT2E, ZDHHC14, DENND1B, SGCD, RIMKLB, ALCAM, VWC2, GLTP, UBXN4, RORA, MAPKAP1, PCCA, DNM3, USP54, APBA1, APBB2, PPA2, ATP2B4, CD81, FBXO7, CMYA5, CADM1, L3MBTL4, CSNK1G3, XYLT1, MYT1, ABHD6, KDELR1, KLF3, WSB1, SOX5, MAML1, TLL1, SNX13, SUCLG2, YTHDC2, DBI, AHCYL1, KIDINS220, CRB1, IL6ST, TRIM62, IRF2BPL, NRXN1, RHOQ, ARHGEF4, SLC18B1, PDE6D, CNTFR, ABL1, GRIK1, RMDN2, SLC40A1, UMAD1, SPRED1, SLC35D4, PBX3, ADGRB1, DGCR2, SOS2, GBF1, DIP2C, HIF1A, PHLDB1, SPPL3, RBMS3, KIAA1958, SNX1, UBAP2, UST, CHST11, USP24, UFL1, SBF2, PER3, ATG16L2, PRTG, FIBIN, TMED10, ME1, ARHGAP12, PACC1, NAALAD2, MBNL1, HMGN1, ANGPTL1, JUN, LRCH3, YIF1A, MAP2, ATP1B2, SPTLC2, LAPTM4A, SH3RF1, ALDH9A1, PHGDH, NR6A1, TGFA, NOL4, TMBIM6, VPS13B, NIPBL, ZFP36L2, ZFP14, CAPZA1, ANKRD11, AQR, SNX4, CDKAL1, KLHL28, NCALD, CUTC, PDE9A, DSCAML1, SLC39A1, SASH1, TMEM196, TMEM94, ADAMTS17, CPNE3, OMG, IKZF2, ZNF430, ARID1B, SLC35B2, UGT8, PTBP2, CLDN5, SGIP1, DAPK2, PAG1, ZIC1, ZC3H7A, PPFIBP2, RRP1B, AASDHPPT, SEPTIN2, MDGA2, ACSS1, RALGPS2, ITGA8, MIB1, RASSF4, ST3GAL6, KCNH8, CHDH, MTFR1, MGA, SEL1L3, PRKACB, MACF1, PCDH15, MAML2, STXBP3, TET2, TRPS1, POGZ, EEFSEC, TCF12, NALCN, VCAN, LRRTM3, S100PBP, GPNMB, CHST12, ETV6, WDR70, CPE, EXOG, MEIS1, ZNF652, PID1, MDK, PLAT, EMID1, ZKSCAN1, MED4, PDGFRA, VPS54, DDX17, G6PC3, ZNF577, IL1RAP, PRMT2, ATP2C2, RMDN1, PODXL2, DIP2B, FKBP10, EEF2K, PCBP4, BLM, TSPAN11, BAALC, CACHD1, SLC26A3, SOX13, NSUN3, PPP3CC, LRRN1, FAM13B, HSPA1B, CUL5, ANTXR1, ABHD12, MTCL2, GKAP1, FNDC3B, DOCK10, TM9SF3, PPT1, PHC2, NLGN1, S100A16, MRPL19, NKX2-2, EPAS1, GRIK3, MT3, SLMAP, TPCN2, CEP70, PLEKHH2, TAF3, GALNT10, MTHFD2L, RAB2B, FREM2, AK3, EDEM3, NRG2, CDK19, TMEM123, SCFD2, RNF180, EPHX1, KCNT2, FOXO3, DSCAM, AGO3, PDE8A, CBR4, AFAP1, BCAN, PIGC, SNX7, FBXL4, ZNF516, SPRED2, VEGFA, FN1, SPCS2, REDIC1, ILF2, FGF12, EMP2, SULF2, SMARCC1, ATP10D, NCOA2, BPTF, IFI44, MCPH1, EPHB1, SSPN, ENTPD1, NEDD4, DENND2B, UBE2E2, PDGFC, HSPB1, PRKRA, MCU, VEZF1, CDK6, UGGT2, ASCL1, SPARC, TNFRSF21, LANCL2, EYA2, CEP85L, CDC14B, GATM, CPNE2, GTF3C6, MLLT3, ZNF827, SALL3, ANKS1A, NACC2, REV3L, ZFHX4, NCOR2, KAT2B, TTC17, SNX9, RICTOR, APPBP2, EHD4, MTERF1, ZSWIM5, ZNF521, NKAIN3, ARL5A, SEMA3E, MAP4, OSGEPL1, CNOT6, CPEB4, PHF21A, ZCCHC7, CREB3L2, FBLN2, MEGF10, ANXA5, VSX1, EGFR, CREM, CD9, CYRIB, TMEM168, PYGO1, RAB5A, CREB3L1, FABP7, PTCH1, PCDH17, SCFD1, CAMSAP2, TBC1D32, FAM184B, NOTCH2, SDCBP2, EVI5L, PDZRN4, GOLIM4, BTD, PRUNE2, PDE4DIP, ARHGAP42, CORO1C, PDCD6IP, NTNG1, BAZ2B, PKD2, GPR155, CHD7, NEO1, INTS7, ZFYVE16, EPM2A, NT5E, MB21D2, CLK1, DCAF13, NFE2L2, ADRA1A, MTCH2, DRC9, KIF26B, GRIA2, SUZ12, ZNF609, GPR37L1, CHST8, SLC16A9, CSRNP3, PEX13, TTC16, GSTCD, CNN3, ANGPTL2, IGDCC3, SIL1, CECR2, ADGRL3, PHLDA1, TMEM132D, PTAR1, MST1R, PIKFYVE, CRISPLD1, WDFY2, SAMD4A, SMOC1, COL8A1, QSOX1, SMURF2, MFF, PHACTR4, LMNA, TRAF4, TSPAN3, HES1, ITM2B, RAI14, AGPAT5, CAMTA1, EPC2, XRCC4, STK33, ATP13A4, ANKAR, KLHL20, ANO6, APCDD1, HIP1R, CHD9, ST3GAL5, STK32B, CRACD, RDX, CDH10, ARSB, NR3C2, XXYLT1, RAB6A, LRRTM4, TMEM260, TEAD1, ATP13A5, IL17RB, CHAC2, CMTM6, HEPACAM, LRP1, PTGDS, GPM6A, PSAT1, ATP1A2, GSTM2, ACSL3, HSD17B7, COL4A4, PDE7B, USP39, RBBP6, TANC1, AKT2, CD63, LUZP2, CYP7B1, GPR158, RAPGEF1, CCDC146, PAXBP1, IFITM10, TAPBP, NBEAL1, PPM1B, ARHGEF38, DDR1, GYPC, QKI, SMURF1, HEY1, NF1, CMTM5, GALNT13, DAB1, SOX4, NME9, RFX4, PON2, COL20A1, HIPK2, CHST9, XKR4, TSC22D4, MAP3K1, NAA15, TBC1D14, ZNF565, CCDC90B, EXOC1, TNFAIP6, FCGRT, DISC1, ESR2, SDC3, ASTN1, LRBA, ITGB4, NTN4, ZNF195, GPC6, SOX6, BMPR1A, ETFA, CSPG5, VAT1L, DENND6A, LRP1B, NPC1, EPB41L4A, FIGN, AKAP9, THBS4, ABTB2, DEGS1, UPP2, ZFAND4, DPP6, PLCB4, TNIK, MGME1, NCAM1, PHF2, SPOCK1, LIN54, HNRNPLL, MRPS25, SLX4IP, STK32A, MAP4K4, RAB8B, LRRK2, OLIG1, RTKN, CNTLN, PLPP4, PHYHIPL, HFM1, VAV2, PPP2R2B, EHD3, PTPRE, ZCCHC24, PREX2, TAB1, RAB3IP, IGSF21, PIBF1, CA8, ABLIM3, ZNF852, CLASP1, STIM2, DUOX1, RALGAPA1, C9orf85, TLE4, SPATA6, NXPH1, COX20, VIPR2, PLD5, SLC25A27, RPRD2, RCN2, ZNF208, PIK3R1, RSBN1L, KLF12, NPAS3, MT1M, BCKDHB, TTYH1, PSD3, TIAL1, PTPRM, IGF1R, NCOA1, BBS9, ERCC6L2, WIPF1, TMEM108, PTPRT, ZNF608, CNNM2, DENND4C, RALA, ANO2, IL7, ADCY8, ITGA9, KIF2A, PREX1, TNKS, LIMA1, PLCE1, COG4, ASIC1, NGLY1, EXOSC8, ZNF365, CHL1, TDRD3, NSMCE2, GPD2, CRTAC1, FOXN2, RBMS2, RHBDD1, FYN, SEPTIN10, WFDC1, IP6K2, HDAC1, ZNF704, ARHGAP10, GLCCI1, GNPTAB, DGKG, TSHR, H3-3B, FRMD4B, TNFRSF1A, SLAIN1, ATP10B, INTS10, PARP6, PDK4, MIDN, PROM1, MROH9, VPS51, SH2D4A, CBX5, PEPD, SYT9, SENP2, DECR1, KATNBL1, GDAP1, D2HGDH, TRIM44, MPZL1, PAN3, CMTR2, ZNF260, DOCK9, ZHX2, ETV5, GSAP, TTC28, FNBP4, IDH1, PPP1R9A, GAB1, GCNT2, APPL2, HSPA13, TANC2, CYP27A1, HIF3A, HLCS, PLXDC2, RHBDL3, CACNA1D, CCND1, TNPO3, EP300, ATP11B, SENP6, FERMT2, RPP30, FOXJ3, PITPNC1, DHRS12, RASSF2, MT1E, PAMR1, ACACB, CDH13, MALT1, RGS6, TRPC1, TUBB2B, SOX10, SPEN, RNF130, CNP, S100B, ZMYM2, KCND2, TMC2, GPBP1, NKAIN4, NKD1, CSMD3, GPSM2, SRSF6, EPS8, PEAK1, SLITRK3, CDK12, CDH11, KANSL1L, MEGF11, KMT5B, CDC73, ESRRG, NPL, ELMO1, GAB2, ZNF438, MT2A, CTNNA3, SMIM14, PHACTR3, MGLL, ARHGAP31, ZMAT3, SLC22A17, PLPP3, TRMT13, PLEKHA2, RGS22, ARHGAP5, COL11A1, SCN9A, CST3, LRP2BP, SLC39A7, ZC2HC1A, TGFBR1, PRKD1, LINGO1, ZNF462, GPC5, SRSF3, NOVA1, ASXL2, EDIL3, MLXIP, LSAMP, COL9A1, TMEM165, TLK2, KMT2C, TCF7L1, TUFM, PICALM, SCAF11, CACNG4, DCC, CXADR, LIFR, UPF3A, RERE, GRID2, ST6GAL1, CLASP2, AKAP13, STAG1, DPF2, ATIC, LRP4, PCBD2, RNF144A, BMP7, SGMS1, TCF7L2, PLPPR5, DPYSL3, CDKL1, AHDC1, ANGEL1, IFI6, PSD2, ABCG1, RAB11A, VRK2, NRF1, LARP7, TEK, BBS2, PDSS2, CAT, SORCS3, B3GAT2, FANCL, BCR, SLC24A3, FOXN3, PPP6R3, FMNL3, THBS2, RFX7, LPAR6, PCSK5, ST6GAL2, ASAP1, TRIM13, AGAP6, LGALS3BP, GNG12, PELI2, FDFT1, LRRC37A3, TACC2, ARHGEF1, ARL2BP, BCL2L14, MACROH2A2, IRAK2, TMEM167A, TNS3, FUS, GOLM1, AASS, GSN, TMEM131, SNTG1, ACO1, SNX14, DMGDH, CHADL, FGFR1, SMIM20, ZFPM2, HLA-B, FOXO1, ZFHX3, TMEM100, FBXW11, ATM, RELL1, NDRG2, KDM2A, DCTN4, HMG20A, GPRC5B, STK17B, CTBP2, SPC25, HLA-C, ACTB, GSPT1, GRM7, ERBB3, FAXDC2, RBL1, DCAKD, RFTN2, ABCA1, SNAP23

Column: 41467_2020_17876_MOESM8_ESM.xlsx-Data_5-Unnamed_7
Caption: Supplementary Data 5
Genes (1542): CHD2, BCL6, OSBPL3, PRCP, TRA2B, SPEG, ARHGAP5, RILPL2, CTTNBP2NL, RPS24, NTRK3, FKBP10, LCAT, NFKBIA, CCDC30, TGIF1, HLA-DMB, NT5C2, FIBIN, IFITM3, CPEB3, SRGN, LRP1B, OLR1, TMEM38A, NAPA, UBAC2, DTNA, GLIS3, SSBP2, MSR1, ERBB4, GPCPD1, CFAP44, KCNIP1, PDXDC1, LYN, KIAA0930, C6orf62, SLC7A11, ABCC9, ZNF438, HLA-DPA1, DCAF5, HADHB, TOM1L2, CCL2, DBI, HS3ST4, RNF19B, PITPNC1, TMEM220, ENHO, PITPNA, WDR49, ROBO2, LUZP1, MACF1, PRMT9, DAAM1, SSPN, RASSF4, EPB41L2, SPI1, ATG7, KCNQ3, FCGR2A, MGAT1, SQSTM1, KLF6, ENTPD1, RGL2, ABI1, SIDT1, CNIH3, SCAF11, DENND2B, SMAP2, SLC24A4, PPP2R2B, GLUD1, FAM13A, JUN, GALNTL6, IL18, GLI2, PDK4, ZBTB7C, SPARC, ATF3, RFX3, CDC37, STRBP, ST3GAL1, EPB41, ADCY8, GNA13, PPP6R2, BRINP1, ARHGEF12, CDYL, AXL, SLC2A5, STK38L, SLC1A2, APCDD1, RBMS3, E2F3, P4HA1, TBC1D22A, PPP1R15A, SEC14L1, CCDC146, CRY2, CXCL8, NCOA2, RNF145, BRINP3, B3GNT5, KCND2, TNRC6A, DYNC2I1, GAN, NR4A2, TFRC, ZHX2, QTRT1, MRAS, LAPTM4A, HLA-E, PRDM16, BASP1, SHROOM3, SLCO2B1, TOB1, VWA3A, NFAT5, PSD2, FXYD1, CD2AP, XAF1, RHOC, KCNMA1, DHRS3, DDIT3, FGF2, TRPS1, SPIDR, TNIK, DNAJC1, RALYL, P2RY14, LGI4, NCEH1, SPRED1, FRMD6, ZNF846, APMAP, IL6ST, STON2, RUFY3, SPRED2, ZFPM2, EFNA5, RCN1, CDC14A, FOXO3, ARHGEF40, BMPR1B, RNF150, PCSK5, ATP13A4, LMNTD1, RHOQ, DDR2, KDM5B, H3-3B, HMGCLL1, ABI3BP, CHD1, FUT9, STOX1, FTO, PHTF1, ASTN1, EZR, SGCZ, PDZD2, KANSL1, GBF1, ETV6, SAMD4A, RHBDL3, ADAMTSL3, TYMP, ALOX5AP, SPARCL1, CKS2, DENND1B, SYNPR, ITGA9, TTC7B, KIAA1217, PAPLN, FGFR1, GOLGB1, CNTFR, TJP2, A2M, MAT2A, ZNRF2, NRG3, AK1, FAM177B, SOX5, EAF2, WLS, SNTA1, CTNNB1, RPL12, ARPC1B, NR4A3, TCF4, JDP2, EPS15L1, IER3, CMTM7, SHISA6, MAGI3, SNRNP70, RHOBTB3, LIMS1, AQP4, PHKG1, EFHC1, GRM5, PDLIM5, KSR1, CDC42SE2, SERPINE2, ASRGL1, SCPEP1, HLA-DQB1, NTNG1, ALDH1L1, TRPM3, NR2F1, CPED1, BLTP1, ACO2, UBE2H, ZFP36L1, MED12L, LPCAT2, RPL7, CHL1, HNRNPH1, GRAMD1C, SH3BP2, AZIN1, CCDC14, SPAG8, PPP1R9A, PLXNB2, PDE3A, ADAM9, APC, PON2, SCMH1, PGAM2, CRY1, MXD1, KCNJ16, USPL1, GNA12, PLTP, FCER1G, CACNB2, BAIAP2, SDC4, KANK1, RREB1, ANKRD44, NRBP2, DGKB, MCL1, CPVL, PALD1, GLG1, KLF12, TOX, FNBP1L, RHBDF2, IGFBP7, BCR, GABRG1, ACSBG1, SIPA1L2, ADCYAP1R1, WIPF2, ITGAX, PLCD3, NR4A1, SRGAP1, ATP6V0A1, PLCH1, SOAT1, GSTM3, PPM1K, ANKDD1A, NKAIN4, DAPK1, ETNPPL, COX20, RGMA, TGFBR1, EPB41L5, WFS1, PAWR, KAT2A, ATP2B4, PARD3, FAM135A, GOLIM4, DDX17, CTSC, LY86, ZSWIM8, PTTG1IP, SLC15A2, TBC1D1, TMEM156, IGFBP5, NALF1, HSPA1A, ADGRG1, TLE3, BOC, OSBPL11, PRKCH, ITGB4, KCTD1, HSPB8, SDS, PDLIM3, RNF24, KREMEN1, SLC14A1, DENND3, RPS19, TPCN1, SSH1, SGSM2, NRF1, LDLRAD4, HIF1A, SNED1, UQCRB, HSPD1, ANGPTL4, PRKD1, PFKP, MS4A6A, TMEM132A, KCNMB1, UBR5, EXPH5, LCNL1, FMN2, SLC6A11, IRAK2, NKAIN3, SLC25A37, NFIA, LDB2, PLCB1, VEGFA, PLEC, DENND4A, MLKL, ANTXR1, WWTR1, MTHFD1L, STK24, ATP8B4, COG5, PAQR3, CDH23, ABR, TAB2, PTPN13, PBX1, LUZP2, EGFR, PPP3CA, NEK6, SLC22A5, SYTL3, F3, WASF2, LPIN1, ATP13A3, KNDC1, C1orf21, PIP5K1A, MAPT, GPI, MGST1, ACSS1, HMCN2, RIN3, CAPZB, MMD2, CTBP2, CFAP96, RB1, LMO3, ECE1, ABCA1, PHF20, CD69, ADM, DOCK7, RCSD1, CPEB4, ARID3A, CD63, CADPS, DMPK, ARNT2, WWOX, NTSR2, SERPINB9, FNBP1, FOXP2, DPP10, HMGN1, INPP4A, MKNK2, GALNT10, NFATC2, RPS6KA2, ATG16L2, RGS2, SH3PXD2B, PFKFB2, MYO10, ID4, ESRRG, PILRB, HLA-C, ELN, ITSN1, TPT1, UBC, CD38, TTN, ZC3HAV1, LMNA, RAB20, IRF8, MSRB3, PRKRIP1, SIPA1L1, PSMA1, IMMP2L, TGFB1, GOLGA8B, GHR, MAP3K5, RGS7, ST3GAL6, PABPN1, MAK, KLHL5, HERPUD1, ITGB5, CERS6, ESYT2, NDRG4, SON, PRDM5, HS2ST1, GULP1, RAP1GAP2, EVI5, KIAA0825, TAGAP, HMBOX1, ARRB2, ALK, PALLD, CKB, FBXW7, ARGLU1, PLD5, LRP6, PLA2G4A, PDE7B, NRCAM, SLC35D4, ARHGAP32, SLC39A12, RORA, FNIP2, DOK5, ARMC2, TYROBP, B4GALNT4, SPTBN4, FGD2, LPIN2, ITGA7, ANKRD11, CTNNA2, HES1, CLYBL, IFI16, TNFRSF1B, ABHD8, BSG, GPD2, CABLES1, KAT2B, ATXN2, APBB1IP, PTPRZ1, PEBP4, CFAP54, SYT1, DNAH7, CSF3R, CTSB, KIAA1549L, HLA-DPB1, RASAL2, MPRIP, POU2F1, LAT2, ME1, RBM38, MOK, CLIP1, SLC35H1, CSGALNACT1, PLCXD3, BCAS2, SYBU, APPL2, GABRB1, CA12, SEMA4B, TEAD1, MAP4, ASAP3, INPPL1, ZFAND3, NOTCH2, ST8SIA1, MALT1, CTSH, TRIM9, AP1B1, PDE3B, GPAM, MYCBP2, BAALC, APC2, FYN, CFAP70, ABLIM1, PKN2, MFHAS1, DCLK1, RAD9A, HELZ, HSPA1B, C1QB, RYR3, GRIN2A, NFATC3, CNN3, ADGRB1, LRIG1, KALRN, KCNN3, CC2D1A, MTMR3, KIAA1671, ANK2, SLC25A26, RGS20, CFAP221, SLC38A1, RPS20, FOS, PPFIA1, PHF21A, NRP2, TNFRSF10B, KATNAL2, GAREM2, ASPH, CDC42EP4, CAMTA1, CD44, VAV3, CPNE8, PTPN14, IER2, ENTREP1, LRRC7, LAPTM5, FZD3, PRRX1, RASSF3, SLC3A2, GALNT2, CLIC4, AKT2, PMP2, ID1, ST6GAL1, RBM6, BAG3, REL, NUPR1, GON4L, DPF3, GRAMD1B, EDNRB, HSP90AA1, PALM, APOE, NWD1, SAFB2, LGI1, SYNPO2, ID2, FLRT2, FADS3, OSBPL6, PAG1, FAM110B, INPP5D, PID1, CDH2, USP3, RAPGEF3, ACADVL, HPS3, EFEMP1, EYA2, EYA1, PFKFB3, RIN2, STXBP5L, RSPH1, CHST15, WDR6, MIS18BP1, MGAT4A, USP53, MINK1, UTRN, RGL1, PPP1R42, SPIRE1, ALDH1A1, PILRA, CHI3L1, CHPT1, RAB1A, STARD3, FANK1, PLCG1, TMSB10, FOXP1, MANBA, TMT1A, SKIL, CDH10, APBB3, SIK2, MAML3, PIRT, RASSF8, CYRIA, PIK3R1, PLSCR4, MAPK10, ATP1A2, FRY, UNC80, SLC35G2, EPHX1, RANBP2, PRDX6, SETD5, IRS2, ARHGEF26, SLC8B1, LRTM1, MCC, CPE, DENND5B, GCNT2, COL16A1, RANBP3L, IQCK, PDZRN4, PDGFRB, CAMK2B, H2BC18, CACNA1C, SNAP23, RHPN1, RAPH1, CYBA, ARL5A, GTF2F2, NR3C2, MEF2C, TIMP3, TNS3, SFMBT2, BBOX1, ATP2B1, IL1RAP, DLGAP1, AOAH, TGFB2, TANK, UGCG, MAPK4, NOL4, TTC21A, JAK2, CAMK1D, GINS3, FER, SCARA3, RASD1, ARHGAP31, MAST4, NEK11, C1QA, ITGA6, ABCD2, TTYH1, ARIH1, SMC5, MCF2L2, NDRG2, AHNAK, PLEKHA7, ENSA, TSC22D2, HK2, PLXNA2, SND1, LYST, BHLHE40, SPAG17, AKAP13, SNAPC1, GBP2, LUC7L3, ITGAM, IRAK3, BCAN, PTPRJ, LRRC9, UNC5D, MAML2, SNTB1, HNRNPA3, CRB1, LARP1, NFIB, HDHD3, PELI2, THRB, DNAJB6, JUNB, TTC17, RAB34, CLEC16A, NPAS2, GNB4, ACAA1, SLC4A7, LTBP3, FLI1, ELL2, ADCY2, EEIG2, MBOAT7, PARP14, ATP2B2, TTYH3, CAPS, MASP1, SLC25A33, PRICKLE2, DLEU7, CX3CR1, ZFP36, CD53, B3GLCT, PLPP3, SPOCK2, CFAP210, MIDN, TENM2, FADS2, LRCH1, BTAF1, SYK, VIM, LAMA2, DCAF6, PLCB4, MYOF, SDK1, ZMIZ1, ATP6V1H, FOXN3, BACH1, SPAG1, DARS1, CD74, RYR1, TRIO, MT1E, TAL1, LRRC3B, CCNL2, DHX9, IER5, FAT1, SLC4A4, CHST1, IDH2, SLC16A9, NMD3, ARHGAP15, MYOM1, ZSWIM6, CPSF7, CFAP43, RBPMS, DNAH6, ARHGEF4, RNPC3, AEBP1, SNAP25, GTF2IRD1, NCKAP1L, PPP2CB, WWC1, GLI3, RAB31, CCND3, ADRA1A, BHLHE41, NRXN1, GJB6, PTPRG, RAB7A, SLC6A1, PLCL2, SYT17, CDK5RAP3, PUM1, FNDC3B, PEAK1, HSPH1, CALR, AFF1, EIF3E, CGNL1, N4BP2L1, CAMK2G, PNISR, GFAP, CH25H, SEPTIN9, MATN2, JARID2, PKD1, TAOK3, IRAG1, ARMC3, HSD17B14, CD81, ADGRB3, RNF144B, LRP4, TNRC18, HSPB1, FAM107A, ARID5B, CAMK2D, PSAP, FCHSD2, PITPNM2, NMT1, GNG12, ANKRD26, RAVER2, CDHR3, HLA-A, HLA-DQA1, MLC1, ADAMTS9, PAMR1, PALS2, LAMA1, CTIF, APAF1, CD14, RPS27, ADAM17, FIGN, BMP2K, ATF6B, CSTPP1, GPR183, UBE2E1, CMTM6, PRKCA, ZC3H7A, EGLN3, CTDSPL, NADK2, PACS1, APOC1, STK4, BCL2, RNF149, ZFAND5, ALDH7A1, MAN1A1, C1orf54, CRACD, RFX4, BNC2, NSMF, PHYHIPL, TP53BP2, NPL, HIP1R, MT1M, PPP1R3C, LRRFIP1, PHYHD1, RGS12, PNMT, VWA3B, TEX14, MYO1F, ZNF710, CPAMD8, DLGAP4, RGS1, MEF2A, DNAJA1, FGGY, DNAJA4, ATN1, PYGB, ZFAND2A, SRRM2, GPBP1, PPP3CC, OGDH, CLDN10, PHACTR2, HS6ST3, SLC37A1, SREBF1, C1S, MAF, FKBP5, PACRG, PAM, CSF1R, MT3, HAVCR2, TPST1, CSMD3, OBSL1, GRIK3, DPYSL3, SLC8A1, SUCLG2, WDR19, CXCR4, YAP1, RPL31, DLG5, LONP2, TTPA, TMOD1, AGBL4, TBC1D4, ZHX3, MKLN1, TRDN, CMYA5, LPAR6, BAIAP3, MERTK, TPM1, ZFP36L2, ERC1, ASPNAT, ATF7IP2, SELENBP1, KIAA0319, PNPLA8, ATP2A2, STXBP5, VCL, HSPA9, AQP1, SLC25A18, MT1G, ANGPTL1, FMNL3, TRIP6, CTNND2, G0S2, SLC20A2, RUNX2, ZNF331, MSI2, CLEC7A, RALGPS2, CD109, FARP1, PLXNB1, EEF2K, CCS, LRRC4C, PRDM1, BICC1, IQCH, ZFHX3, TMEM108, SYNE1, DOCK8, GPR37L1, RFX2, MARCHF3, DCLK2, BMPR2, HPSE2, JAK1, RNF38, PABPC1, PIK3C2A, CCDC40, ZC3H12C, ARHGAP42, ANKS1A, PRKD3, GIGYF1, RASGEF1C, PARD3B, GSAP, SMYD3, SH3RF3, ABHD2, SERPINH1, CADM2, PXDN, IKZF1, HDAC7, ASAP1, CELF2, LPCAT3, VAC14, RAPGEF1, SLC1A4, CACNA2D3, ACAP2, EML6, TRERF1, B2M, MYO9A, TAPBP, ECHDC2, ZNRF3, SWAP70, PCP4, TMEM232, STOM, REV3L, B4GALT1, DAAM2, DRC11, ARL17B, GEM, SPTAN1, RTTN, DST, FAM149A, KCNN2, EPHB1, ADD3, CLU, ST7, FRMPD2, ZNF516, FBXO11, FAM227A, ADGRL3, RASL12, C1QC, DOCK2, SLC7A5, NPAS3, KMT2C, TREM2, AGL, LRRIQ1, KHDRBS3, KLHL6, THSD7A, ANKRD6, HLA-DRA, CACHD1, AHCYL2, DNAH9, MEF2D, SMARCA2, IL1B, DGKG, MICALL2, CMIP, MAP3K8, PLCE1, RAMP1, RGS6, KIF1B, CECR2, GALNT18, DYNC2H1, SOCS6, PTGES3, IL17D, ERGIC1, CRISPLD1, BMPR1A, HIF3A, SORL1, FRS2, CYP4F3, TENM4, NXN, ADAM33, FCGRT, NTRK2, SIRPA, ITPR2, TSHZ2, TOP1, TET2, TNC, TSC22D1, GFPT2, UBE2K, CDKN1A, BCO1, MXD4, BRINP2, RXRA, GPM6A, PLEKHA5, LENG8, SLCO1C1, ALOX5, ULK4, TMTC1, PIK3R5, CEP85L, TBXAS1, ZEB1, SERPINI2, DCHS2, ITPKB, GADD45B, PCDH7, FBXO34, RANBP9, GNAQ, PLAUR, ITPR1, LAMA4, BCAR3, CLK1, OXR1, NHSL1, SPMIP6, KIF27, RNF19A, SH3GL2, ADAP2, ELMOD1, KCNJ3, HLA-B, RAB11A, PRDM11, AIF1, TMEM67, IGSF10, VPS13D, DSCAM, NTN1, NFKBID, PIAS1, C2orf72, NLRP1, NCOA1, PPP1R1B, NTM, PRKG1, PTPRE, KYNU, SERPINE1, PRKAG2, GNS, APLP2, ARHGAP25, ITM2C, MED13L, CNTNAP3B, RBM26, BRD2, GRIN2C, PDGFC, MLLT10, OGFRL1, BCKDHB, TPD52L1, HSPA5, SDC3, SLC47A2, TGFBR3, DPP6, ALDH2, TUBB4B, JAM2, CREBBP, STK32A, PDSS2, RUNX1T1, CACUL1, ASTN2, SDCBP, P2RY12, PPP1CB, SYN3, CTSS, GRID2, RBM47, HIVEP2, AFF4, DUSP1, NAV3, GRINA, DYRK1A, SAMSN1, RUNX1, HLA-DRB1, GADD45G, HOOK2, TCF7L1, CDH20, CDK14, STK33, DKK3, UQCRC2, CYTH3, PKM, GJA1, ACOT11, COL27A1, DISC1, UBR4, SBF2, RGS10, TLR4, TIAM1, ZBTB16, CHD9, EMP1, SLC25A25, SASH1, ARHGAP26, CRIP2, FRMD4A, NFASC, GABBR1, REPS1, MKNK1, AGT, C3AR1, ATOH8, SCLT1, ALPK1, SLMAP, AHCYL1, PELI1, LPP, SOX9, RGL3, ADAM28, DNAI1, NEDD4L, MALRD1, UBE2G2, BCL2L14, RPS23, CD86, DCDC1, FABP5, PARP8, CABIN1, CD83, ARHGEF10L, SHANK2, LHFPL2, DPY19L3, SLC18B1, PTPRM, FGD4, DOCK4, PPM1L, RPL23A, GNAS, GAK, CADPS2, STARD13, LRRK1, SLC2A3, PLCD1, H2BC21, C5AR1, FAP, KCNIP4, SOX2, NEBL, BTG2, FAM184A, ZNF423, NR3C1, TGFBR2, ILF3, MOB1B, SUSD6, DNASE1, C3, STIM1, SFXN5, SORBS1, ABCC4, PLXDC2, ACACB, ACSS3, LRRC8A, CRB2, NAV2, SCIN, FOXO1, HSPA6, S100A11, SPHKAP, HVCN1, EML4, IFRD1, RHEB, LIFR, MNDA, ABHD3, SMURF2, TENM3, ZFAND6, ABI2, GAD1, CST3, RORB, SESN3, BLNK, PIK3AP1, UPP2, HLA-DRB5, PRKCE, TNRC6B, LGR6, ANKFN1, RIPK2, ARHGEF17, SNCAIP, HEPN1, NCAN, STAG1, TTC28, USP2, GPC5, PDE4DIP, PCED1B, MBNL1, RGS16, KCNB1, HK1, HNF4G, TRAK1, C8orf34, SYNDIG1, ARRB1, SIRAL2, SDC2, ZFYVE21, UST, DDIT4, PPP4R4, ATP2C1, COL21A1, TMEM178B, SLC7A10, TCF25, SRSF3, DCAKD, CHD4, CACNA1D, SLC1A3, TNFRSF1A, ITM2B, EHBP1, FAT3, FADS1, ARHGEF10, SMAD3, CNTN4, SP100, STAT3, CAPN2, GRIK1, SLC7A6, FGFR3, SMOX, SKAP2, ENTPD2, PHF21B, GMPR, ATP1B2, LTBP1, SOX6, RUBCN, RNF212B, HMOX1, C1orf56, SH3TC1, ABTB3, PADI2, DDAH1, TMEM176B, ANO6, DENND2A, HILPDA, DNAJB1, BMP7, COLEC12, DDX5, SMG7, ATL2, ANXA1, MGAT4C, DPP7, MT2A, ID3, PPARD, NFATC4, IGDCC4, AKT3, CAPN1, AHDC1, TBC1D2B, FILIP1L, ADGRA3, RIMKLB, MAP4K3, PTCH2, ATP6V1B2, AUTS2, HDAC9, ARHGAP24, RPL27A, ESRRA, SAT2, CLUH, CELF1, XPO1, ARID1A, PDE9A, PPARGC1A, AHCTF1, COL5A3, C9orf72, LSAMP, GAREM1, EXT1, CREM, LRP1, PBXIP1, SKIC8, DRC9, NPEPPS, MYBPC1, PTPRC, ENO1, ZNF665, TCF7L2, NAMPT, RHOB, NINJ1, CNTN1, CACNB4, GMNN, CHST11, SRGAP3, WNK2, CAB39L, CEP112, XPR1, PDZRN3, PLOD2, CAPZA1, B3GAT2
